Paper: PMC6272861
Gene lists read by software from the paper's tables and supplementary files (Rummagene). Names were converted to human gene symbols, whatever the organism studied; row order is not kept.

Column: molecules-21-01052.nxml--UGTs
Caption: respectively. The IC50 values of the positive controls and five xanthophylls are shown in **Table 1**  IC50 values of known potent UGTs inhibitors and AS, βC, CA, LU and ZE towards the seven UGTs isoformsKnown Potent InhibitorsUGT1A1UGT1A3UGT1A4UGT1A6UGT1A9UGT2B7UGT2B15 2
Genes (7): UGT1A4, UGT1A9, UGT1A3, UGT2B15, UGT1A1, UGT2B7, UGT1A6
